Paper: PMC12393746
Source: Rummagene, which extracts columns of genes from supplementary tables. Genes are given as human symbols even where the study used another organism, and not in the table's order.

Column: pbio.3003349.s010.xlsx-Table_S9-Unnamed_6
Genes (131): DPP6, ITCH, ABCC3, PTPN21, EDEM1, HERPUD1, NR5A2, PPP6R1, CETP, PCM1, CEBPB, APOE, ZNF385D, RMDN2, BCL11B, ZNF609, SPATA7, NECTIN2, SCN8A, USP13, OPCML, MATN1, LY86, TRIP4, COG6, OR10G2, AHCTF1, RAB3IL1, TMEM86B, CYP19A1, SMARCA2, APOC3, CEP164, SLC5A12, DPY19L3, AUTS2, DLG1, DAGLA, ZNF507, PLPPR5, SEC23IP, GPD1L, ALDH1A2, SOX1, SIDT2, STOX1, LEF1, FADS3, CHRNB2, GPR12, TRIM29, MYRF, PRKG1, LUC7L3, SOST, ARMH4, RRN3, ANK2, AKAP6, TBC1D3K, BUD13, ZSWIM6, FAT4, THSD7A, RSAD1, CLVS2, ING2, TGFA, TDRD10, HSF2, KLHL29, PEDS1, MACROD2, TDRD12, MRPL39, APOC1, ANXA2, ADD2, UBE2V1, MKI67, PSMG2, LINGO2, GSS, PAFAH1B2, SPACA3, FAM20C, ADGRL2, KCNMB4, FADS2, ZNF516, PTPRH, PCDH9, KCNJ3, KRABD5, KIF2B, THAP12, BTBD2, NTAN1, FADS1, ITPR1, LIPC, PDXDC1, RGS9BP, HSF5, IL6R, IFNLR1, ATRNL1, OR5C1, TMEM229B, DNM2, TMPO, KCNH5, ADAM17, IPMK, MTUS1, COXFA4, DKK2, THSD7B, PLCH1, FEN1, GCKR, FABP7, ADARB2, SNX7, LCE5A, RALY, TMEM258, PLAGL1, PARP16, NCAM1, BEST1
